Gene lists read by software from the paper's tables and supplementary files (Rummagene). Names were converted to human gene symbols, whatever the organism studied; row order is not kept.

Genes (9): JUN MYRF NFIC NR6A1 SMAD3 SOX5 SP1 SP3 TAL1
Column: ehp7352.nxml--Network_object_name
Caption: most likely responsible for the altered gene expression, we used MetaCore™ transcription factor analysis (**Table 6**)  Transcription factor interactions analysis in MetaCore™ (Clarivate Analytics)SMAD3SP1ScleraxisTAL1SP3NFICc-JunGCNFSOX5C11orf9

Paper: PMC8101924
